Paper: PMC9221461
Gene lists read by software from the paper's tables and supplementary files (Rummagene). Names were converted to human gene symbols, whatever the organism studied; row order is not kept.

Column: cancers-14-02845.nxml--Gene
Caption: the best predictive signature composed of 23 genes with non-zero regression coefficients (Figure 2a,b; **Table 1**)  Coefficients of genes in the risk signatureCASP9BIRC3IL1AGPX3BTG2HGFSOD1IER3BCL2L10CD2PSEN1CD69BCL2L1MGMTF2NEDD9PDCD4ABL1PTTG1CDC25CYWHAZYWHAEANAPC4
Genes (23): PSEN1, MGMT, CD2, IL1A, PTTG1, GPX3, PDCD4, CDC25C, CASP9, SOD1, F2, BCL2L10, BIRC3, ANAPC4, NEDD9, ABL1, CD69, YWHAE, YWHAZ, IER3, BCL2L1, BTG2, HGF
